Paper: PMC6639942
Gene lists read by software from the paper's tables and supplementary files (Rummagene). Names were converted to human gene symbols, whatever the organism studied; row order is not kept.

Column: 12870_2019_1929_MOESM1_ESM.docx-0-Gene_name
Caption: and GAPDH [50], and the relative gene expression was calculated following Livak and Schmittgen [5**1**]  Table S1. Gene-specific primers designed for qRT-PCR. (DOCX 16 kb)
Genes (7): ALAD CPOX GAPDH HMBS POR PPOX UROD
